Gene lists read by software from the paper's tables and supplementary files (Rummagene). Names were converted to human gene symbols, whatever the organism studied; row order is not kept.

Genes (54): ARHGAP30, ANKRD22, ATL1, VNN1, IP6K2, PDHA2, PNMA8A, MTOR, ZSCAN10, SIM2, HNRNPK, AHSP, THADA, ATIC, NOP56, CCM2, VAV2, HNRNPH2, PIERCE1, IFIT1B, PARP2, ALAS2, GPRASP1, JADE1, ARHGAP10, JAM3, KCTD11, N4BP2, SPTBN4, ARHGEF10L, DRD3, RASSF5, ACAA1, RASD1, MIGA1, SMIM24, LIG4, EDNRB, KCNMB2, PI3, SETMAR, PINLYP, ALPL, RPL29, AVP, PTP4A3, PALM, SLC16A14, IL1B, SOX8, ITLN2, PGM5, IFI44L, KIAA1586
Column: 41467_2022_31626_MOESM4_ESM.xlsx-Supplementary_Data_8-Ensembl_ID
Caption: as covariates in the model, finding 32 PCs maximised cis eQTL discovery (Supplementary Fig. **1)**  Supplementary Data

Genes (55): NOP56, AVP, ITLN2, HNRNPK, N4BP2, ARHGAP10, ATL1, SLC16A14, VNN1, VAV2, PALM, IFIT1B, IP6K2, PARP2, ATIC, KCTD11, SPTBN4, SETMAR, ARHGEF10L, KCNMB2, ZSCAN10, MIGA1, RASSF5, MTOR, RASD1, PINLYP, AHSP, PIERCE1, PTP4A3, IL1B, LIG4, ALAS2, RPL29, KIAA1586, ALPL, SMIM24, ARHGAP30, ACAA1, HNRNPH2, PI3, TRIM10, ANKRD22, JAM3, PGM5, EDNRB, PDHA2, CCM2, JADE1, IFI44L, THADA, SOX8, PNMA8A, GPRASP1, SIM2, DRD3
Column: 41467_2022_31626_MOESM4_ESM.xlsx-Supplementary_Data_8-Gene
Caption: as covariates in the model, finding 32 PCs maximised cis eQTL discovery (Supplementary Fig. **1)**  Supplementary Data

Genes (13): MC1R, UVSSA, EID2, EIF2AK1, SUOX, LSS, TAX1BP3, VPS28, TENT2, RPL28, GNLY, ZNF79, ZNF132
Column: 41467_2022_31626_MOESM4_ESM.xlsx-Supplementary_Data_8-Cis_Mediator_-_Ensembl_ID; 41467_2022_31626_MOESM4_ESM.xlsx-Supplementary_Data_8-Cis_Mediator_-_Gene
Caption: as covariates in the model, finding 32 PCs maximised cis eQTL discovery (Supplementary Fig. **1)**  Supplementary Data

Genes (11): KIR2DL1, KIR2DS1, KIR2DS4, KIR2DL4, KIR3DS1, KIR3DL1, KIR2DS3, KIR2DL3, KIR2DS5, KIR2DL2, KIR2DS2
Column: 41467_2022_31626_MOESM4_ESM.xlsx-Supplementary_Data_9-Locus
Caption: as covariates in the model, finding 32 PCs maximised cis eQTL discovery (Supplementary Fig. **1)**  Supplementary Data

Genes (10): HOXD4, TAB1, HMOX2, GPRASP1, EGLN3, THADA, MYRF, IRAG2, SYNGR3, PSD
Column: 41467_2022_31626_MOESM4_ESM.xlsx-Supplementary_Data_10-Ensembl_ID; 41467_2022_31626_MOESM4_ESM.xlsx-Supplementary_Data_10-Gene
Caption: as covariates in the model, finding 32 PCs maximised cis eQTL discovery (Supplementary Fig. **1)**  Supplementary Data

Genes (23): ZNF829, ITGAL, RPAP2, SPNS1, DGKQ, IGFN1, TSPO, ACADM, SCGB1D1, TSFM, OSM, FCRL3, POMC, EIF6, ZNF875, NFKBIE, DOCK7, SMIM19, CD226, TMEM163, RERE, ZC3HAV1, IRF3
Column: 41467_2022_Article_31626.nxml--Gene
Caption: disease to identify novel autoimmune risk genes within five autoimmune TWAS; ulcerative colitis50, rheumatoid arthritis5**1**  Novel gene-trait associations identified by TWASEIF6ACADMTSPONFKBIESPNS1SCGB1D1RPAP2IRF3RERECD226DGKQHKR1LINC02210FCRL3TSFMZC3HAV1AC010175.1POMCTMEM163ITGALOSMIGFN1DOCK7ZNF829SMIM19

Genes (60): HNRNPK, ATIC, SIM2, HNRNPH2, JADE1, VNN1, DRD3, ARHGAP10, ARHGAP30, ACAA1, PNMA8A, THADA, MTOR, AVP, ALPL, PDHA2, ARHGEF10L, IFI44L, AHSP, PI3, PALM, PTP4A3, GPRASP1, EDNRB, CCM2, KCTD11, IL1B, IFIT1B, HMOX2, IRAG2, PARP2, SETMAR, KCNMB2, KIAA1586, SPTBN4, PINLYP, SLC16A14, HOXD4, PIERCE1, TAB1, ATL1, SMIM24, ANKRD22, N4BP2, MIGA1, PGM5, ALAS2, TRIM10, LIG4, VAV2, RPL29, RASSF5, RASD1, NOP56, ITLN2, SOX8, JAM3, ZSCAN10, PSD, IP6K2
Column: 41467_2022_31626_MOESM6_ESM.xlsx-Figure2A-Unnamed_21

Genes (28): EP300, BATF, RXRA, RFX5, SP1, REST, YY1, BCLAF1, TBP, WRNIP1, MEF2A, CTCF, SRF, BCL11A, IRF4, TAF1, SMC3, ELF1, TCF12, ZEB1, MEF2C, CHD2, ETS1, EBF1, BCL3, PAX5, POU2F2, SIX5
Column: 41467_2022_31626_MOESM6_ESM.xlsx-FigureS3E-name; 41467_2022_31626_MOESM6_ESM.xlsx-FigureS3E-label

Genes (29): BCL3, SMC3, BATF, YY1, USF2, TBP, CTCF, EBF1, BCL11A, ELF1, REST, RXRA, CHD2, TCF12, ETS1, POU2F2, MEF2C, ZEB1, IRF4, SP1, MEF2A, EP300, RFX5, PAX5, WRNIP1, SIX5, TAF1, SRF, BCLAF1
Column: 41467_2022_31626_MOESM6_ESM.xlsx-FigureS3F-name; 41467_2022_31626_MOESM6_ESM.xlsx-FigureS3F-label

Genes (37): TAF1, MEF2A, USF2, SMC3, CTCF, MEF2C, ETS1, STAT3, ZEB1, NFE2, TCF12, BCL3, REST, EBF1, RXRA, ATF3, YY1, KAT2A, POU2F2, IRF3, ZBTB33, ELF1, IRF4, BRCA1, EP300, SP1, CHD2, BCL11A, BCLAF1, TBP, RFX5, SRF, SIX5, NR2C2, WRNIP1, BATF, PAX5
Column: 41467_2022_31626_MOESM6_ESM.xlsx-FigureS3G-feature

Genes (36): RFX5, BCLAF1, BRCA1, CTCF, WRNIP1, KAT2A, BCL3, SIX5, TAF1, MEF2C, ATF3, SP1, TBP, EBF1, NR2C2, REST, SRF, YY1, NFE2, STAT3, ZBTB33, SMC3, ELF1, EP300, TCF12, BATF, BCL11A, MEF2A, CHD2, USF2, ETS1, POU2F2, ZEB1, RXRA, IRF4, PAX5
Column: 41467_2022_31626_MOESM6_ESM.xlsx-FigureS3H-feature

Genes (568): CHEK2, METTL22, KLHL12, FLOT2, TAC4, HACD1, STK25, OASL, DLL1, SIPA1L2, GPR65, POLR3H, TOPORS, TUBB2A, ALKBH1, UBTF, PLAGL1, SAXO6, SPEF2, TIGIT, RDH10, TMED5, SAMM50, CASP8, LY9, BICD1, PLEKHA1, SLC46A2, ICA1L, PTCH1, VPS13A, RFFL, PIK3C2B, MED6, ACOT13, HPCAL1, SEMA4B, F11R, SLC71A2, POFUT4, MACF1, DUSP18, FAM234B, SLAMF8, TRIM39, TACC1, CD320, LTBP2, GGACT, ABCB6, LRIG1, IRF2BP2, PPP1R14A, MFHAS1, DET1, SLC2A4RG, BAIAP2L2, OCEL1, ST3GAL1, PBX4, SLC41A3, SELL, IL27RA, EZR, EEIG2, KAT2B, EFHD1, IFRD1, RTN4, UEVLD, FOXC1, ARL14EP, SLC9B2, NEK2, TSEN15, SLC14A1, CHRNB2, NDUFS8, POC1A, ABR, ZNF3, BORCS5, DOK7, MTMR10, TMC6, SLC1A4, RAPGEF3, TMBIM1, CUL4A, NCKAP1, NPRL3, PLCG1, TASOR, ZC3H7A, FAXDC2, RHD, GDPD3, REEP1, RBFOX2, TEX48, ADGRG5, R3HDM4, DEPTOR, BRF1, FBXO7, AQP11, IRF6, NDUFB9, SMPD3, SYTL1, PCID2, FEZ1, MMRN1, DRAM1, SPACA6, TLR3, ZNF772, PRCD, PRR5, SCD5, GALK2, LGR6, HOXA4, B3GAT1, PTGDR, AMIGO1, PCNX4, GLG1, GPA33, MTIF3, FNTB, ST8SIA5, PEX11A, SPON2, AKT2, TIMM10, CETP, SGK3, ASNS, ALKBH8, ATP10D, ARL5A, CD8A, DMKN, ZFYVE26, STX19, PPM1K, PHF3, FHIP1B, TTC39C, IFT46, FAM50B, OXSR1, KHDC1, MED22, FKBP15, DAXX, DPH3, C21orf91, RIGI, HES6, PFKL, LRFN2, IL32, IFNAR2, SMCO4, MVD, LHFPL2, TTC13, RAPGEF2, CD226, PLTP, PDE4B, AAMDC, GAS1, SNX2, S100A4, PGM2L1, LMNB1, HOXB4, MECOM, MRS2, CLYBL, B4GAT1, RASA3, SPDYC, MVK, FKRP, SOCS2, EIF6, CSN1S1, TTK, GRAMD1A, ZNF17, CDKL1, CEPT1, AS3MT, CAPN7, PPP1R18, KCNK17, EID3, HNRNPLL, CACNA1A, SPTBN1, HENMT1, ETFB, LAT, DOCK9, TLCD4, ZCRB1, NAB1, TCF25, ACSBG2, KRT81, B4GALT4, PTGER1, ANXA2, SPOP, LITAF, PCSK5, IL18RAP, UCP3, RMND1, IDO1, ADGRE1, OXNAD1, DRAXIN, LYRM4, DDX60L, CDK5RAP3, CLCN6, VWA5A, MED16, DDX39A, TC2N, DST, ADRM1, CTIF, TNFSF10, GCOM1, ZNF80, HELZ, ANGPTL6, FGFBP1, RHOH, RMI1, TARDBP, SLC35F6, CAPS2, GABBR2, CCNJL, CRLS1, ATP11B, MAN1A1, IFITM2, RMI2, APOL2, DDX59, CCL25, GRAMD4, NME3, PKNOX1, FIG4, ZBTB48, PRICKLE2, GCHFR, RAF1, SPHK2, KRT86, SAMSN1, ITGA2, S1PR1, MAEL, UBE2Z, SHISAL2A, DUSP3, HSPB3, INPP5B, AGPAT2, JAKMIP1, DDIAS, GRIK4, ZFPM1, SPTLC2, GPATCH2L, LAPTM5, SCML4, CX3CR1, TNFSF12, CYBRD1, IER5L, SACM1L, USP47, GAA, AIMP2, NSUN6, CHFR, CASP9, ENDOD1, SLC38A9, AHNAK, PYROXD2, GCH1, SLC35F2, DDT, DNAL1, GRK4, GNPDA2, ILKAP, NRROS, NDC80, ATP6V0D1, RPA1, ZNF283, SNX33, SH2D1B, PPP2CA, COG2, ATP6V1E1, SYK, FAM167A, F2R, NME8, TSPAN15, GRB14, PAQR4, MTNAP1, COL15A1, PDCD6, EVA1C, FCGBP, C18orf54, TRABD2A, ACAT2, PCIF1, STAM, AK5, UGT3A2, SLC20A1, MZT2A, MAD1L1, SEMA4D, ZNF586, ZMYND12, ZNF568, TARS3, GP6, TXNRD1, TRAF2, DECR1, KLHDC4, RAPGEF1, CRYBA4, TACC3, FAM131B, BTBD17, CARD9, UCKL1, NDUFS4, LYRM2, COL6A2, MAST2, MAST3, RAMP3, HDDC3, MANBAL, ZNF589, MLC1, ZFR2, IVNS1ABP, GIMAP6, KLHL3, TNFRSF18, FSTL3, PRTN3, EBF4, GTF3A, MAP3K9, PRKAR1B, VPS26C, PHF2, PRMT2, MAX, FAM171A1, VCL, PICK1, GNLY, TOMM40L, CD3E, ZMAT3, CHKA, ZNF83, GTF2H5, TMEM79, TMBIM4, TPD52, TOP3A, SUN1, PSMG2, LSG1, RMDN3, PPAN-P2RY11, ZBTB24, ADGRG1, BAALC, ARSB, DENND1B, IL21R, GPD1L, XCL1, EXPH5, NBL1, PHLDA3, MDH2, MTFR1L, SPNS3, TCF12, SMIM1, DNAAF19, ATOSB, ZNF354A, VAMP3, TMCO4, DHCR24, TSLIG3B, TP53INP2, MRPL28, GUCY1A1, ZNF683, DENND3, KLF13, RRBP1, TSPAN4, FSIP1, POLM, TNFRSF9, PLXDC1, CYP2U1, CDIP1, DYNLRB1, HOXB3, BCL2L1, NINJ2, RAB37, MPZL1, DCTD, IDI1, TMEM14A, LBR, MAP3K8, COLQ, STEAP3, CCL28, NLRC5, FGFR1, GSTA4, BCAS4, TXK, LSS, UBR5, SHFL, PDZK1IP1, NEK6, PRX, CCDC85C, ARHGEF10L, A4GALT, NDUFS1, VIT, CHSY3, BOK, ENTPD6, C1orf50, MUCL1, ALDH3A2, TIA1, ADHFE1, C11orf24, MCRS1, GZMH, AP2A2, EVI2B, CARD19, CCT4, CYB5D1, SLC2A10, IL17D, CXCL5, PI4KA, CD40, TNFRSF4, CLCN7, TMEM50A, ADCY3, PODN, GNAZ, SPOCK2, FURIN, TBX1, BRME1, TNFSF8, CD93, CCDC77, GSDMA, OSTF1, IPO4, ATIC, CIB1, DAB1, AOPEP, HEG1, CYTH3, HBE1, IQCB1, TRIM35, COLEC11, SLC9A1, PPP1R21, TIE1, FN3KRP, LFNG, EFTUD2, SPARC, LRRC25, COG6, SMPDL3B, DNAAF3, TIGD2, FAM53B, PPP1R9A, LAIR1, HIP1, GPR183, H2BC3, TRMT112, CXCR4, GOPC, SRC, LRRC43, HBQ1, COL17A1, LYSMD2, HOXA5, FXYD7, EAF1, BABAM1, SKAP1, RABGEF1, TAF1B, RASSF7, CMTR2, NMRAL1, SLC36A4, TPRG1L, VIL1, NAGA, H4C16, CD3G, THEM6, BEST1, RUFY1, NCOA7, PLXND1, AKTIP, ITGA4, ADGRE2, C2CD2, TMEM163
Column: 41467_2022_31626_MOESM6_ESM.xlsx-FigureS4-NK_CELL-SPECIFIC_EQTL

Paper: PMC9283523 (part 2 of 2)
